Source: Rummagene, which extracts columns of genes from supplementary tables. Genes are given as human symbols even where the study used another organism, and not in the table's order.

Genes (1308): A2ML1, AAGAB, AASDH, ABCA1, ABCA2, ABCB8, ABO, ACBD4, ACIN1, ACOXL, ACP1, ACSBG1, ACSBG2, ACSM4, ACTL7B, ACTR3C, ADAM33, ADAMTS17, ADAMTS5, ADAT1, ADCY1, ADGRB3, ADGRD2, ADGRE5, ADGRG4, ADRA2B, AFG2B, AGBL1, AHNAK2, AJAP1, AK9, AKAP13, AKAP6, AKR7A2, ALDH18A1, ALDH4A1, ALG12, ALKBH1, ALOXE3, ALPK1, ALPK2, AMOT, ANGEL1, ANGEL2, ANKLE2, ANKRD11, ANKRD18B, ANKRD33, ANKRD36, ANO8, ANXA5, AOC1, AP5B1, APOA4, APOB, APOBEC3F, APOH, APOL4, APOL5, ARFGAP1, ARHGAP23, ARHGAP27, ARHGAP28, ARHGAP30, ARHGAP4, ARHGAP42, ARHGEF15, ARHGEF19, ARHGEF26, ARHGEF37, ARL5C, ARMC5, ARMCX4, ARMH4, ARRDC2, ARSA, ARSG, ARSL, ART4, ARVCF, ASIC4, ATG9A, ATOSA, ATP10A, ATP10D, ATP2A3, ATP2B4, ATP6AP2, ATP6V0A4, AVPR1B, B3GLCT, B3GNT4, BAG3, BAHCC1, BAHD1, BAIAP2L1, BAZ2B, BBS12, BBS4, BCL2L14, BCO1, BCORL1, BEST4, BLTP3B, BMP2, BMP4, BNIP2, BORCS6, BRCA2, BRD4, BRIP1, BRME1, BRPF1, BTN2A2, BTNL8, C14orf39, C16orf89, C16orf96, C17orf58, C1R, C1orf87, C1orf94, C2CD2, C2CD4B, C4BPA, C5orf58, C8B, C8G, CA6, CACFD1, CACNA1A, CACNA1E, CACNA1S, CACNG1, CADPS2, CALML5, CAMK1G, CAPN8, CAPRIN2, CARD10, CARD14, CARD9, CASKIN1, CATSPERB, CBLC, CBX4, CCDC120, CCDC141, CCDC146, CCDC157, CCDC175, CCDC183, CCDC185, CCDC198, CCDC27, CCDC33, CCDC60, CCDC7, CCDC70, CCDC73, CCDC88B, CCDC88C, CCDC9, CCDC9B, CCP110, CCSAP, CCZ1, CD177, CD19, CD300A, CD3G, CDAN1, CDC25C, CDH11, CDH15, CDH5, CDHR2, CDHR5, CDK18, CDKN1B, CDNF, CDRT15, CDT1, CEACAM5, CEACAM6, CEACAM7, CECR2, CELA1, CELSR2, CEMIP, CENPW, CEP120, CEP128, CEP164, CEP170, CEP170B, CEP295, CEP350, CEP57, CEP85, CEP89, CES1, CFAP210, CFAP44, CFAP53, CHD4, CHD5, CHID1, CHIT1, CHMP4C, CHORDC1, CHRNA2, CHRNA3, CHRNB4, CHRNG, CHST5, CHSY1, CIBAR1, CIITA, CKAP2L, CLCNKA, CLDN17, CLDN5, CLDN8, CLEC10A, CLEC4C, CLEC4M, CLGN, CLMB, CLSPN, CLTCL1, CLUH, CMTR2, CMYA5, CNDP2, CNGA2, CNGB1, CNOT3, CNR2, CNTN2, COBL, COBLL1, COG2, COIL, COL12A1, COL14A1, COL15A1, COL27A1, COL5A3, COL9A1, COQ5, CPA6, CPAMD8, CPAP, CPS1, CR1L, CRACD, CRELD2, CRMP1, CROCC, CRYBG1, CRYBG2, CSAG1, CSMD1, CTAGE6, CTCFL, CTSD, CTSE, CUBN, CWH43, CYBA, CYP1A1, CYP2A7, CYP2B6, CYP2F1, CYP4B1, CYP4F11, CYP4F12, CYP4F8, DAPL1, DBX2, DCAF11, DCAF12, DCAF17, DCAF4, DCHS2, DCP1B, DDIAS, DDX18, DDX52, DEFB4A, DEGS2, DELE1, DENND1B, DENND5A, DGKK, DGLUCY, DHX36, DISP2, DKKL1, DLG1, DLL3, DLST, DMKN, DMXL2, DNAAF5, DNAH11, DNAH12, DNAH14, DNAH3, DNAH7, DNAH9, DNHD1, DNM2, DNMT1, DPP10, DPPA3, DPY19L2, DPY19L4, DRC7, DRC9, DRICH1, DSPP, DTL, DUOX2, DYNAP, DZIP1, DZIP1L, ECH1, EDARADD, EEF1AKMT2, EEF2KMT, EFCAB13, EFCAB7, EFNA3, EIF2AK4, ELAC2, ELF1, ELP1, ELSPBP1, ENGASE, EPG5, EPS8L1, EPX, ERAP1, ERBB3, ERC1, ERI2, ERICH6B, EVA1B, EVC, EXD1, EXO1, EXO5, EXOC3L2, EXOC3L4, EXOSC3, EXPH5, EYS, F13A1, FAABTP, FAIM, FAM110D, FAM131C, FAM135A, FAM135B, FAM13A, FAM149A, FAM170A, FAM181B, FAM184B, FAM185A, FAM186A, FAM187B, FAM227A, FAM47A, FANCM, FAT2, FAT3, FAT4, FATE1, FBF1, FBLN7, FBN2, FBN3, FBXO34, FBXW10, FCAMR, FCGBP, FCGR2A, FCGR3A, FDXR, FEZ1, FFAR3, FHAD1, FHL5, FIG4, FKTN, FLT3, FMR1NB, FN1, FNIP1, FOXD4, FOXD4L1, FOXE1, FOXK2, FOXL2, FPR1, FREM1, FREM2, FRY, FRZB, FSCB, FSIP1, FTSJ3, FUCA1, FYB1, FZD1, FZD5, GABRQ, GABRR2, GALC, GALNT5, GALNT8, GALNTL5, GARIN5B, GCA, GCNT3, GDF15, GDF9, GDPD4, GEM, GEMIN4, GGH, GGN, GGT6, GIMAP2, GIMAP4, GIMAP6, GJB7, GLCE, GLDN, GLI1, GLI3, GLIPR1L2, GLIS1, GLRX5, GMIP, GNB1L, GNGT1, GOLGA3, GP1BA, GPN2, GPR151, GPR174, GPR4, GRIA1, GRIK2, GRIN2C, GRIN3A, GRK1, GRXCR2, GSDMA, GSDMB, GSDME, GSE1, GTF2E2, GTF3C1, H6PD, HACL1, HAP1, HAT1, HAVCR1, HCN4, HCRTR1, HDAC5, HECW1, HERC3, HERC5, HERC6, HERPUD1, HEXD, HGFAC, HHIPL2, HHLA1, HIVEP3, HJURP, HLTF, HLX, HMGXB3, HMHB1, HOXA4, HPR, HPS4, HS1BP3, HS6ST1, HSPA2, HSPBAP1, HSPG2, IBA57, IBSP, IDO2, IFT122, IFT46, IGDCC4, IGFBP1, IGFBP5, IGFN1, IGSF10, IGSF5, IKZF3, IL15RA, IL16, IL17RA, IL1R1, IL23R, IL2RB, IL34, IMMT, INF2, INPP4A, IQCE, IQCK, IQCN, IRAG2, IRAK1, IRF2BPL, IRF3, IRF7, IRS1, IRX3, ISM2, ITGA11, ITGA7, ITGAE, ITGAM, ITGAX, ITGB3, ITGBL1, ITIH2, ITIH5, ITPKB, ITPR2, JAML, KANK3, KANK4, KCNA5, KCNG2, KCNH6, KCNQ4, KCNQ5, KCNS3, KDM6B, KHDC3L, KIAA0753, KIAA1549, KIF12, KIF17, KIF23, KIF24, KIF4B, KIR2DL4, KIR2DS4, KIR3DL1, KIR3DL3, KIRREL2, KLB, KLHDC7A, KLHL25, KLHL27, KLHL38, KLK2, KLRG2, KMT2E, KNG1, KNL1, KPNA5, KRT15, KRT25, KRT27, KRT3, KRT4, KRT6C, KRT72, KRTAP21-2, KRTAP21-3, KRTAP24-1, KRTAP26-1, KRTAP4-9, KRTAP6-1, L1TD1, LACC1, LAD1, LAMA2, LAMA4, LAMA5, LAMB3, LAMC3, LAPTM4B, LAPTM5, LATS2, LDLRAP1, LEMD3, LGALS3, LGALS8, LILRA3, LILRB2, LILRB4, LIPC, LMF1, LMTK2, LOX, LPIN2, LRBA, LRCH4, LRFN3, LRG1, LRRC14B, LRRC15, LRRC59, LRRC8E, LRRK2, LRRN2, LRTM3, LSP1, LTBP2, LTN1, LYAR, LYLDT1, MAGEC1, MAGEE1, MANEA, MAP1S, MAP4, MAP7D2, MAP9, MAPKBP1, MAPT, MARCHF2, MAST3, MAST4, MAVS, MBD4, MCHR1, MCM8, MDN1, MED12L, MEIOB, MEIOC, MESP1, METTL13, METTL24, MFSD1, MFSD6L, MGP, MIA2, MIDEAS, MIEF1, MINK1, MIP, MLANA, MMP17, MMP27, MMRN1, MON2, MOS, MOV10L1, MRGPRF, MRGPRX2, MRGPRX3, MRO, MROH5, MROH9, MRPL40, MRPS31, MS4A4A, MT1A, MTA1, MTHFSD, MTMR2, MTMR4, MTTP, MUC12, MUC16, MUC17, MUC20, MUC22, MUC4, MUC5B, MUC6, MUTYH, MYH6, MYH9, MYO1G, MYO3A, MYO5B, MYO5C, MYO9A, MYOM1, MYORG, MYSM1, NACA, NACAD, NAT14, NAT9, NBAS, NBPF1, NCAPD2, NCAPD3, NCF2, NCKAP5, NCOR2, NDC80, NDUFA7, NDUFV1, NEDD4, NEK1, NEK5, NEK6, NEXMIF, NFASC, NFE2L2, NFKBID, NID2, NIPAL4, NIPBL, NKD2, NLRC5, NLRP12, NLRP5, NME8, NME9, NOB1, NOBOX, NOD2, NOMO1, NPAT, NPC1, NPHS1, NPW, NQO2, NR2E3, NRDC, NRG2, NRSN2, NRXN2, NSFL1C, NSUN4, NUAK2, NUCB2, NUDT7, NUP133, NUP42, NUP62CL, NUTM1, NWD1, NXPE2, OBP2A, OBSCN, OBSL1, OCEL1, ODR4, OGFOD3, OPHN1, OR10G4, OR10G9, OR10H2, OR10H3, OR10H5, OR10P1, OR10S1, OR13C5, OR13C8, OR13C9, OR13D1, OR14C36, OR1A2, OR1B1, OR1Q1, OR2A14, OR2A2, OR2A25, OR2A5, OR2AG2, OR2F1, OR2F2, OR2T12, OR2T33, OR2T35, OR2T6, OR3A3, OR4K2, OR4Q3, OR51A7, OR51G1, OR51G2, OR52E2, OR52I2, OR52J3, OR52N4, OR56A4, OR5H15, OR5H2, OR6A2, OR6B1, OR6B3, OR7C1, OR8A1, OR8B4, OR8D1, OR8D4, OR8G1, OR8S1, OSCAR, OVCH1, P3H1, P3H3, PACS2, PADI4, PAEP, PAF1, PARP12, PARP14, PARVB, PATJ, PAX9, PBX3, PCDH12, PCDH20, PCDHA1, PCDHB10, PCDHB11, PCDHB14, PCDHB15, PCDHB7, PCDHB8, PCDHB9, PCLO, PCNT, PDE11A, PDE4C, PDP2, PDPR, PEAK1, PER3, PFAS, PGAP1, PGM1, PGR, PHC1, PHLPP2, PHYH, PIANP, PIK3C2G, PIK3R1, PIK3R2, PIP, PITRM1, PJA1, PKD1L2, PKD1L3, PKNOX2, PKP1, PLA2G4E, PLAG1, PLCB4, PLCH1, PLD2, PLEKHG2, PLEKHH1, PLEKHO2, PLIN4, PLK4, PLPP7, PLSCR5, PLXNA2, PLXNB3, PLXND1, PMFBP1, PMS2, PNN, PNPLA3, PNPLA5, PNPLA6, PNPLA7, PODXL, POLA2, POLD1, POLE, POM121L12, PON1, POP4, POTED, POU6F2, PPIG, PPP1R15B, PPP1R17, PPP1R36, PPP2R3A, PPP6R2, PRB4, PRDM1, PRDM15, PRDM5, PRDM6, PRG4, PRKCQ, PRKCSH, PRKX, PRMT2IP, PRNP, PRODH2, PROSER3, PRR15, PRR5, PRRG2, PRRT4, PTDSS2, PTPN13, PTPN18, PTPN23, PTPRB, PTPRF, PTPRH, PTPRN2, PUM3, PXDNL, QDPR, QRICH2, R3HCC1, RABEPK, RAD54B, RARRES1, RASGRF2, RASGRP4, RASSF10, RBBP8NL, RBM19, RBM23, RBM47, RCN3, RDH8, REG3G, RENBP, REPIN1, RESF1, RFX1, RFXANK, RGL3, RGMA, RGPD3, RHBDL2, RHOT2, RIBC2, RIMKLA, RIMS1, RIOK1, RIOK2, RNASEL, RNF17, RNF215, RNF32, RNF43, RNH1, ROBO3, ROCK2, ROR1, RP1, RP1L1, RPP38, RRBP1, RRN3, RSPH1, RSPO1, RTN3, RUBCNL, RUFY1, RYR1, RYR2, RYR3, SAAL1, SACK1E, SACS, SAG, SALL3, SAMM50, SAXO2, SCARB1, SCARF1, SCFD2, SCN1B, SCN3A, SCN7A, SCNN1A, SCNN1B, SCUBE2, SDC3, SDR42E1, SEC14L4, SEC14L6, SEC16B, SECTM1, SEMA3D, SEMA5B, SENP6, SERPINA1, SERPINA10, SERPINA12, SERPINA5, SERPINA6, SERPINA9, SETBP1, SFRP4, SGSH, SH3BP4, SH3RF3, SHANK3, SHISA8, SIDT1, SIGLEC1, SIGLEC12, SIGLEC5, SIM1, SIPA1L2, SIPA1L3, SIX4, SIX5, SKAP2, SLC10A6, SLC15A5, SLC16A8, SLC17A5, SLC19A1, SLC22A31, SLC25A43, SLC25A52, SLC26A2, SLC2A6, SLC30A9, SLC35D4, SLC35E4, SLC36A3, SLC37A1, SLC38A5, SLC46A3, SLC4A9, SLC52A1, SLC66A1, SLC6A15, SLC6A5, SLC7A11, SLC7A13, SLC7A3, SLC9D1, SLCO1B3, SLCO1C1, SLCO2B1, SLCO5A1, SLCO6A1, SLFN13, SLITRK3, SMARCA2, SMC1B, SMG6, SMPDL3B, SNAP47, SNAPC2, SNAPC4, SNX13, SNX14, SOAT1, SOFU1, SP100, SPAG11A, SPATA18, SPATA21, SPATA6, SPECC1, SPEG, SPEN, SPINT1, SPIRE2, SPMIP4, SPMIP7, SPRR3, SQSTM1, SSC5D, SSR1, ST6GAL2, STAG1, STAG3, STARD13, STARD9, STK11IP, STK33, STK36, STON2, STPG1, STRA6, STXBP2, STXBP5L, STYK1, SUN2, SVEP1, SVIL, SYDE1, SYN2, SYNE2, SYNE3, SYNPO2, SYNRG, TACC3, TAF1B, TAS1R1, TAS2R38, TAT, TBC1D10B, TBC1D22A, TBC1D32, TBC1D4, TBX1, TBX10, TBX4, TCEAL2, TCF20, TCOF1, TDO2, TDRD3, TDRD9, TEKT1, TENT5A, TEX15, TEX19, TFAP4, TFDP3, TFR2, TG, TGDS, TGFB1, TGIF2LX, THBS1, THEMIS2, THG1L, TIMM50, TIPIN, TKTL2, TM4SF20, TMEM131, TMEM132D, TMEM135, TMEM156, TMEM25, TMEM266, TMEM270, TMEM82, TMEM92, TMPRSS4, TMTC2, TMTC4, TNFSF11, TNIP1, TNK2, TNN, TNRC6A, TNXB, TOPBP1, TOR1A, TOR1AIP1, TP53, TP53BP2, TPR, TPSD1, TRAPPC5, TRAPPC8, TRIM47, TRIM65, TRIM68, TRPM4, TRPM5, TRPM8, TRPV6, TSC22D2, TSEN54, TSNAXIP1, TSPYL4, TSR1, TTC22, TTC28, TTC29, TTC38, TTLL12, TTLL4, TUBD1, TUBGCP6, TXK, TXNDC2, TYW1, TYW1B, UBAP2, UBQLN3, UBR1, UBR4, UCP1, UIMC1, ULK1, UNC13D, UNC5A, UNC79, UPK3B, USP45, USP8, UTP20, VEPH1, VSTM1, VWA5B1, VWC2, WAS, WDR17, WDR41, WDR62, WDR64, WDR81, WDR87, WDR90, WDSUB1, WDTC1, WNK1, WRN, WSB1, WWC1, XCL2, XIAP, XKR5, XRCC1, XRCC2, XRCC5, YTHDC2, ZAN, ZAR1, ZBP1, ZBTB33, ZC3H11D, ZC3HAV1, ZFHX3, ZFPL1, ZFPM1, ZFYVE19, ZFYVE26, ZGLP1, ZMAT4, ZMYM5, ZNF100, ZNF107, ZNF142, ZNF154, ZNF214, ZNF229, ZNF23, ZNF254, ZNF274, ZNF276, ZNF280D, ZNF292, ZNF30, ZNF302, ZNF317, ZNF354C, ZNF404, ZNF417, ZNF43, ZNF431, ZNF440, ZNF443, ZNF45, ZNF469, ZNF474, ZNF486, ZNF493, ZNF548, ZNF550, ZNF568, ZNF585A, ZNF585B, ZNF587, ZNF587B, ZNF626, ZNF628, ZNF658, ZNF668, ZNF676, ZNF681, ZNF683, ZNF700, ZNF705G, ZNF708, ZNF716, ZNF773, ZNF780A, ZNF787, ZNF804B, ZNF805, ZNF860, ZNF862, ZNF879, ZP2, ZSCAN5B, ZUP1, ZWILCH
Column: IJC-151-240-s001.xlsx-Table_S7A-Table_S7A_Characteristics_of_the_2053_selected_mutations
Caption: the original patient's ascites and compared to the profile of early and late‐passage cells (**Table S1**)  Appendix S2: Supplementary Tables  Click here for additional data file

Paper: PMC9310611 (part 2 of 2)
